Source: Rummagene, which extracts columns of genes from supplementary tables. Genes are given as human symbols even where the study used another organism, and not in the table's order.

Genes (36): ANKRD12, CCDC88A, CD69, CENPK, CEP57, CETN3, CHMP5, COMMD6, COX7B, EFCAB7, HSP90AA1, HSP90B1, IFI27, IFI44, IFIT1, NDUFA5, PLGLB2, PSMC6, PTPRC, RESF1, RPL34, RPS24, RPS3A, RSL24D1, SAMD9L, SCAMP1, SCOC, THAP6, TRIM23, UGCG, UQCRB, USP16, WASHC4, WASL, ZNF567, ZNF654
Column: 12906_2016_Article_1418.nxml--Gene_Symbol
Caption: t-test and fold changes (vs. T0) of 20.4 = 1.320 (Fig. 3 and Table **9**)  The 47 genes that were differentially expressed as compared to the first time point (T0; before herbal plaster treatment in the Ph-positive group)HSP90AA1MALAT1ANKRD12RSL24D1TRIM23NDUFA5CEP57SAMD9LCETN3SCAMP1HSP90B1ZNF567RPL34UGCGKIAA1033RPS3AIFIT1EFCAB7COMMD6PSMC6CENPKPTPRCZNF654UQCRBIFI44C12orf35RPS24WASLUSP16CHMP5PLGLATHAP6CCDC88ACOX7BCD69SCOCXISTIFI27

Paper: PMC5097372
